Source: Rummagene, which extracts columns of genes from supplementary tables. Genes are given as human symbols even where the study used another organism, and not in the table's order.

Genes (28): SERPINA1, SERPINA10, SERPINA11, SERPINA12, SERPINA4, SERPINA5, SERPINA6, SERPINA7, SERPINA9, SERPINB1, SERPINB10, SERPINB11, SERPINB13, SERPINB2, SERPINB3, SERPINB4, SERPINB5, SERPINB6, SERPINB8, SERPINB9, SERPINC1, SERPIND1, SERPINE1, SERPINE2, SERPINF1, SERPINF2, SERPING1, SERPINI2
Column: 44318_2025_546_MOESM10_ESM.docx-0-IFITM3; 44318_2025_546_MOESM10_ESM.docx-1-IFITM3

Genes (8): SERPINB1, SERPINB10, SERPINB2, SERPINB3, SERPINB8, SERPINB9, SERPINE1, SERPING1
Column: 44318_2025_546_MOESM12_ESM.pdf-1-SERPINA1; 44318_2025_546_MOESM12_ESM.pdf-1-SERPINA1_1

Paper: PMC12528359
